Gene lists read by software from the paper's tables and supplementary files (Rummagene). Names were converted to human gene symbols, whatever the organism studied; row order is not kept.

Genes (27): APP, AR, CCND2, ECE1, EDNRA, EGR1, EGR2, ESR1, FOS, GJA1, IHH, IKZF2, INHBA, INSR, KIT, MAP3K1, MEF2C, MITF, NFAT5, NR5A1, PSMB4, RORA, SH3D19, SMAD4, SMARCA1, VEGFA, WWTR1
Column: mmr-21-03-1537.nxml--Gene
Caption: IDs and adjusted P. values of genes belonging to selected GO BP were shown (**Table II**)  Gene symbols, fold changes on expression, Entrez gene IDs and adjusted P-values of the genes studiedAPPARCCND2ECE1EDNRAEGR1EGR2ESR1FOSGJA1IHHIKZF2INHBAINSRKITMAP3K1MEF2CMITFNFAT5NR5A1PSMB4RORASH3D19SMAD4SMARCA1VEGFAWWTR1

Paper: PMC7002967
